Paper: PMC11887099
Source: Rummagene, which extracts columns of genes from supplementary tables. Genes are given as human symbols even where the study used another organism, and not in the table's order.

Column: 13148_2025_Article_1846.nxml-Table_2-Overlapping_genes
Genes (34): ARHGAP24, CFD, KDM7A, MTNR1A, RNF114, ANKRD11, COG2, EBF3, C14orf180, FLCN, SFN, QTGAL, THOP1, CACNG7, SLC5A5, GNB1, IER3IP1, SLMAP, TRABD2B, NEU1, ROR2, PEG10, ARL1, NCAN, PAX6, RNASE6, CNTN1, FLI1, AKR1E2, ADARB2, MTUS2, SPSB4, NTM, TTC14
